Paper: PMC4339406
Gene lists read by software from the paper's tables and supplementary files (Rummagene). Names were converted to human gene symbols, whatever the organism studied; row order is not kept.

Column: v1.xml-Table_1-Gene_Symbol
Genes (10): CRHR1, CRHR2, ESR1, ESR2, GAPDH, MAOA, MAOB, SLC6A4, TPH2, UCN
